Paper: PMC6582909
Gene lists read by software from the paper's tables and supplementary files (Rummagene). Names were converted to human gene symbols, whatever the organism studied; row order is not kept.

Column: ECAM2019-2709486.nxml--Unnamed_0
Caption: group, C1 was greater and C5 was lower than those of the non-CAD group (**Table 3**)  Comparison of relative percentages of the harmonics in the radial artery pulse in patients with and without CADCAD (%)C1C2C3C4C5C6C7C8C9C10
Genes (8): C12orf57 C2 C3 C4A C5 C6 C7 C9
